Paper: PMC11679916
Gene lists read by software from the paper's tables and supplementary files (Rummagene). Names were converted to human gene symbols, whatever the organism studied; row order is not kept.

Column: ijms-25-13700.nxml-Table_2-Genes
Genes (89): LMF1 ATP13A5 ERBB4 DNAH3 TSKU ARHGAP4 TMEM259 SNX21 RIBC1 CYB5B KIAA1755 COP1 ARHGAP33 PDE2A NOTCH4 LAS1L SCN2A FMR1 GIPR UBE2Q2 KCNMA1 LILRB3 KDM6A SPOUT1 ECH1 ASGR2 MAP3K9 LRP1B NHLRC1 KCTD6 RAB11FIP3 UBR4 HTT TRIM73 PRRT2 SLC19A1 FNDC1 PLBD2 HNRNPCL4 ZNF207 PLIN4 AMOT ZNF827 SORCS2 INTS6L ZNF483 PNCK ESYT3 RAP1GAP VWA8 RECQL4 SAFB2 COL5A2 ZNF250 CIP2A XYLT1 SLC16A5 DDR2 DNAH17 CCT6A PHF14 VIRMA RNF113A ALG11 CRYBG1 RORC CEP135 OBSCN DENND2A TRIM15 TNRC18 AGAP9 SPTA1 SPATA31A3 MANSC1 EDEM1 SLC6A1 TTC36 TXNDC5 SEC61A1 STRN4 UBE3C NUS1 ABCA13 CWF19L2 DENR HIVEP3 SYTL1 RNF175
